Gene lists read by software from the paper's tables and supplementary files (Rummagene). Names were converted to human gene symbols, whatever the organism studied; row order is not kept.

Genes (10): AKT1, FYN, ITGAM, JUN, LCK, PTPRC, RPS27A, SYK, TP53, UBA52
Column: main.nxml--Gene_symbol
Caption: GAS6, LDLR and MMRN1 were predicted to have the ability to act as biomarker (**Table 5**)  Identified candidate biomarkers of Acute Myeloid LeukemiaCD109LRP12FURINGAS6LDLREGFL7MMRN1

Genes (7): CD109, EGFL7, FURIN, GAS6, LDLR, LRP12, MMRN1
Column: main.nxml--Gene
Caption: GAS6, LDLR and MMRN1 were predicted to have the ability to act as biomarker (**Table 5**)  Identified candidate biomarkers of Acute Myeloid LeukemiaCD109LRP12FURINGAS6LDLREGFL7MMRN1

Paper: PMC9589179
